Paper: PMC4392619
Gene lists read by software from the paper's tables and supplementary files (Rummagene). Names were converted to human gene symbols, whatever the organism studied; row order is not kept.

Column: 12920_2015_89_MOESM3_ESM.pdf-0-GeneSymbol
Genes (40): HEATR9 CACNA1H CLEC4C NT5C3B AGER ANKRD9 CYB5R2 ADI1 CELSR3 CCDC122 ALOX15 F13A1 CXorf65 DDX43 DCHS1 TSPOAP1 BSPRY CLDN23 CD36 ANO9 ATRX CHI3L2 ADORA3 PGGHG CKB CDK2AP1 ARMCX4 CDKN1C CD9 ANXA2 AMT ABCB1 APCDD1 CA8 AEBP1 CD274 C6orf163 BAIAP2L2 CPT1A CACNA1E

Column: 12920_2015_89_MOESM3_ESM.pdf-1-DIRC1
Genes (40): GATA2 GNMT GOLGA6L4 TMEM272 GOLGA6L9 HLA-DQB1 ELAPOR1 DNHD1 IL18RAP IKZF2 ITGB1BP1 MGLL EBPL IMPA2 IGF2 GBP3 IFI44L GZMK MOCS3 ENKUR GOLGA6L6 GSTM1 IL5RA MICOS10-NBL1 EPSTI1 HLA-DQB2 ME3 DIPK1B MARCO GBP5 LYPD2 GRIN2A GSTM4 LMF1 KRTAP3-3 GOLGA6L10 DNAJC5G FAM111B ADGRA3 FAM20A

Column: 12920_2015_89_MOESM3_ESM.pdf-2-PDXDC2P
Genes (41): PDK4 OR2T8 MYL9 SIRPB1 PPP1R17 OBSCN KCNH3 STAT1 SLC5A11 ARHGAP22 PI16 MYADM MRAS PSPH MYO15B PEX6 MADCAM1 PADI6 TMBIM4 PDE4DIP PRSS33 TOLLIP OLIG1 PLXNA3 PDE4D NRSN2 SIGLEC14 TEKT4 RDH5 SERPING1 RHPN1 TMEM121 PKP3 PPP1R14A PLPP7 MYBPH CAVIN3 ARHGAP42 SYT17 MEGF6 SRXN1

Column: 12920_2015_89_MOESM3_ESM.pdf-3-WARS2
Genes (17): ZBTB32 TUBB2A MTPAP USP32 ARHGEF1 VIPR2 TUBB6 VWF VWA7 EIF4G3 ARHGEF10 TPPP3 ZCCHC18 MAN1B1 SIGIRR TUBB8 ZFP57

Column: 12920_2015_Article_89.pdf-5-GeneSymbol
Genes (32): PEX6 APCDD1 GZMK ARHGEF1 LYPD2 GBP5 IL5RA CD9 DDX43 TMEM272 HEATR9 LMF1 GATA2 ABCB1 CD274 CD36 MARCO HLA-DQB1 ARHGAP22 C6orf163 EIF4G3 PDK4 CYB5R2 PLGLB1 AEBP1 PPP1R17 CELSR3 ITGB2 PDE4DIP ADGRA3 PADI6 PGGHG

Column: 12920_2015_Article_89.pdf-6-SIGLEC14
Genes (6): TUBB2A VIPR2 SIGIRR VWF ZFP57 TOLLIP
